Source: Rummagene, which extracts columns of genes from supplementary tables. Genes are given as human symbols even where the study used another organism, and not in the table's order.

Genes (10): CHGB, DKK1, FDCSP, GZMM, IKZF3, SH2D1A, SPINK6, TMSB4Y, WNT7A, ZNF831
Column: 12885_2021_8765_MOESM9_ESM.docx-0-gene_name
Caption: prognostic value was calculated based on the formula: RiskScore = WNT7A * 0.275 + TMSB**4**  Additional file 9: Supplementary Table 4. Information of the ten genes in the prognostic model. Most of the ten genes were correlated with tumor or immune functions. Padj value and HR from coxph analysis and coefficients from risk model formula were displayed in the table

Genes (20): ANO1, ARHGAP4, CD19, CD40LG, CXCR3, F2RL1, GPR18, IGF2BP2, INHBA, INPP5D, LHX1, MS4A1, POPDC3, PRSS12, SERPINE1, SHANK2, SIRPG, SRPX, SYCP2, UBASH3A
Column: 12885_2021_8765_MOESM8_ESM.docx-0-Gene
Caption: 197 downregulated DEGs. More information of the 30 genes were displayed in Supplementary Table **S3**  Additional file 8: Supplementary Table 3. Univariate Cox analysis results of the 30 significant genes. Ten genes in risk model were marked boldly. Padj value were calculated by Bonferroni correction

Paper: PMC8447564
